Paper: PMC2265544
Source: Rummagene, which extracts columns of genes from supplementary tables. Genes are given as human symbols even where the study used another organism, and not in the table's order.

Column: pone.0001807.s001.xls-Sheet1-Supplementary_Table_S1
Caption: lower limit for acceptance of a SNP for genotyping. The 174 selected SNPs (Supplementary **Table S1**)  Gene, chromosome and nucleotide position for the SNPs analyzed in the ULSAM Illumina panel.(0.03 MB XLS)  Click here for additional data file
Genes (17): DRD2, GRB2, ESR1, GH1, FGF13, MMP16, COMP, GHRH, GHR, FGFR3, PHACTR2, SOX3, GHRHR, IRS4, BRD8, MMP19, EGR3
